Paper: PMC12229586
Gene lists read by software from the paper's tables and supplementary files (Rummagene). Names were converted to human gene symbols, whatever the organism studied; row order is not kept.

Column: 41431_2025_1807_MOESM1_ESM.pdf-1-AIP
Genes (13): BRCA1, CDKN1B, DICER1, EXT1, FANCF, GNAS, MLH1, NSD1, PPM1D, RB1, SDHB, TMEM127, XPC

Column: 41431_2025_1807_MOESM1_ESM.pdf-1-ALK
Genes (12): BRCA2, CDKN1C, DIS3L2, EXT2, FANCG, GPC3, MRE11, PALB2, PRF1, RECQL4, SDHC, TP53

Column: 41431_2025_1807_MOESM1_ESM.pdf-1-APC
Genes (12): BRIP1, CDKN2A, EGFR, EZH2, FANCI, HNF1A, MSH2, PDE4D, PRKAR1A, RET, SDHD, TSC1

Column: 41431_2025_1807_MOESM1_ESM.pdf-1-ATM
Genes (12): BUB1B, CEBPA, EPCAM, FANCA, FANCL, HRAS, MSH6, PHOX2B, PTCH1, RHBDF2, SLX4, TSC2

Column: 41431_2025_1807_MOESM1_ESM.pdf-1-BAP1
Genes (12): CASR, CEP57, ERCC2, FANCB, FANCM, KIT, MUTYH, PMS1, PTEN, RUNX1, SMAD4, VHL

Column: 41431_2025_1807_MOESM1_ESM.pdf-1-BARD1
Genes (12): CDC73, CHEK2, ERCC3, FANCC, FH, MAX, NBN, PMS2, RAD50, SBDS, SMARCB1, WRN

Column: 41431_2025_1807_MOESM1_ESM.pdf-1-BLM
Genes (12): CDH1, CYLD, ERCC4, FANCD2, FLCN, MEN1, NF1, POLD1, RAD51C, SDHA, STK11, WT1

Column: 41431_2025_1807_MOESM1_ESM.pdf-1-BMPR1A
Genes (12): CDK4, DDB2, ERCC5, FANCE, GATA2, MET, NF2, POLE, RAD51D, SDHAF2, SUFU, XPA
